Paper: PMC6142385
Gene lists read by software from the paper's tables and supplementary files (Rummagene). Names were converted to human gene symbols, whatever the organism studied; row order is not kept.

Column: 11658_2018_Article_110.nxml--Overlapping_gene
Caption: The GSE269**1**  The common genes altered in both the GSE26910 and GSE10797 datasetsCNTRLAV720803DYNC2LI1CITED1CD59TSPAN14SPTBN1CNKSR2SEPP1IFNGR1MBNL2GLTSCR1LEXOSC10DSTU2SURPSNORD23MCCC1ZFP36L2CERS1TLE4GABARAPL3NCALDRPL7GSNEZH1COQ8ARPS6ERCC5TJP2SRSF4SUMO3BASP1COMMD10FAM89BHILPDACAPZBFCGR2ALEF1PSMB5CERS6CALUMAGED1TLL2COL1A1SPARCS100PTNFRSF12ATHY1STAT1RAI14COL5A2NID2SPON1POSTNVCANCOL5A1FN1BGNAEBP1PLXDC2FAPLRRC15SNX10SMYD3ASPNCDH11IFI30GREM1MMP1SULF1MATN3COL11A1COL10A1
Genes (68): TPD52L1, SYNM, JUN, FGF13, FOSB, SESN1, CXCL1, SPRY2, ANXA1, TLE2, TNXB, CLDN5, SFRP1, RELN, CASQ2, PDE9A, CXCL2, ABCA5, TGFBR3, AMOTL2, ICAM2, CIRBP, IGFBP6, HDAC4, PPL, FOS, ACACB, ITGA6, MAP3K8, GHR, CLEC1A, CFD, DLK1, DUSP6, ENOSF1, MAFF, NFIB, STAB2, CD36, C1orf115, ENTREP1, ADRB2, CCNL1, APOD, ECHDC2, ITIH5, LHFPL6, IER2, VPS37B, MAOA, AUH, CBX7, COLGALT2, ZBTB16, RGL1, HMGN3, HMGCR, SH3BP5, IL33, EGR1, PER2, ATF3, PTH2R, OLFML2A, SEMA3G, ABCA8, GNAZ, MID1

Column: 11658_2018_Article_110.nxml--Overlapping_gene_1
Genes (70): RPS6, MAGED1, BASP1, COL10A1, CDH11, FAM89B, MCCC1, CNKSR2, SPON1, MBNL2, LEF1, SULF1, EZH1, THY1, PSMB5, CERS6, TLL2, COL5A2, COL5A1, COMMD10, TJP2, SELENOP, FCGR2A, SMYD3, SNX10, IFNGR1, ZFP36L2, CITED1, VCAN, COL1A1, BGN, RPL7, POSTN, TNFRSF12A, GSN, EXOSC10, FAP, CALU, COL11A1, CD59, U2SURP, NCALD, AEBP1, DYNC2LI1, LRRC15, SRSF4, SPARC, NID2, ERCC5, SPTBN1, PLXDC2, IFI30, STAT1, CNTRL, S100P, MMP1, HILPDA, COQ8A, GREM1, BICRAL, MATN3, CERS1, CAPZB, TLE4, DST, TSPAN14, RAI14, FN1, SUMO3, ASPN
